Paper: PMC3038469
Gene lists read by software from the paper's tables and supplementary files (Rummagene). Names were converted to human gene symbols, whatever the organism studied; row order is not kept.

Column: v1.xml-Table_2-Gene; v1.xml-Table_3-Gene
Genes (5): APOE CALU CYP2C9 CYP4F2 VKORC1
